Source: Rummagene, which extracts columns of genes from supplementary tables. Genes are given as human symbols even where the study used another organism, and not in the table's order.

Genes (6): TNFRSF11B, PLAT, TGFB2, ADAMTS1, FGF2, CALM1
Column: SCI2018-6913594.nxml--Endochondral_ossification
Caption: Forty-two genes that are involved in adipogenesis-related pathways were significantly enriched in CYD-treated cells (**Table 3**)  Genes involved in adipogenesis-related pathways that are upregulated in CYD-treated hMSCsPPARGC1AAGTGDF10BMP2UCP1SFRP4IRS4MEF2CLPLPLIN1LEPNDNCNTFRLIFPRLRRXRGEGR2PCK1CYP26A1TGFBISTAT2BMP3IGF1PTGISINSRSLC2A4CEBPBIRS1LPIN1AHRRIL6IRS2STAT5ACEBPASCDSTAT1SPOCK1SREBF1EPAS1MEF2DBMP1LPIN3

Genes (13): F2R, KRAS, NRAS, RASSF7, FGF2, FGF22, PXN, CRK, FGF1, ARHGEF7, FGF5, PAK1, EZR
Column: SCI2018-6913594.nxml--Actin_cytoskeleton

Genes (16): CAV3, MYLK2, CAV1, MAPK8, BCL2, STYK1, CAV2, CCND3, PAK1, THBS1, LAMC2, ITGA6, CRK, RHOB, PDPK1, PXN
Column: SCI2018-6913594.nxml--Focal_adhesion

Genes (16): NEDD9, SMURF2, NOG, STAMBPL1, CCNB2, KLF6, UCHL5, PARD6A, FST, CAV1, HRAS, MAPK8, THBS1, TFDP1, RBL1, SERPINE1
Column: SCI2018-6913594.nxml--TGF

Genes (13): TRAF2, PPP5C, PAK1, STMN1, KRAS, BDNF, NRAS, MAP3K5, DUSP1, TGFB2, CRK, MAPK8, ACVR1C
Column: SCI2018-6913594.nxml--MAPK_signaling

Genes (12): FOXO1, PCK2, MEF2D, IRS1, GADD45A, DDIT3, EGR2, FAS, TRIB3, SPOCK1, HIF1A, GADD45B
Column: SCI2018-6913594.nxml--Adipogenesis

Genes (42): IGF1, RXRG, INSR, MEF2D, EGR2, SFRP4, PRLR, IRS4, STAT5A, IRS2, CNTFR, LIF, STAT1, SLC2A4, PTGIS, SCD, EPAS1, IRS1, LPIN1, PPARGC1A, BMP2, PLIN1, PCK1, LEP, SREBF1, SPOCK1, CEBPB, UCP1, LPIN3, AGT, BMP3, LPL, MEF2C, CEBPA, NDN, AHRR, STAT2, TGFBI, GDF10, BMP1, IL6, CYP26A1
Column: SCI2018-6913594.nxml--Gene_symbol

Genes (10): CNN1, ACTA2, POSTN, MUC15, FBLN5, COL10A1, TPM1, GAPDH, TAGLN, CDH11
Column: 6913594.f9.docx-0-Gene_ID
Caption: Table S8: TAQMAN real-time PCR primers  Click here for additional data file

Genes (1579): POC1A, RRM1, FGF2, LCOR, WNT7B, CPA4, RRP7A, ADAMTSL2, PXMP2, SERTAD4, SAPCD2, HJURP, ALDOC, MPP4, TRIM11, CDC25C, DEK, PNMA2, POLR2D, NHSL1, CCL4L2, ZNF850, KATNBL1, PLCB2, CAPN9, APAF1, HAS2, KCTD4, SCML2, DLC1, ACCSL, CAV3, BZW1, DLGAP5, IL37, SFXN2, IPO5, TENT5B, EXO1, HMGN1, CDC20, H4C3, FANCI, ATAD2, SLC24A1, ZWILCH, DDIAS, AOPEP, ESCO2, MCHR1, ZNF250, RHEBL1, MMD, FOXJ2, FAAP20, TPM3, LRRC8B, F2R, TUBB, NUP205, ATP8B1, GRM4, EPHB1, CETN3, NDC1, RNF4, AMIGO3, SNRPB, LRRC8C, CD274, PDSS1, TTF1, RNF7, CNTRL, PPP2R3B, GPR176, SRM, PLK1, IMMT, CCDC18, ADCY3, INPP5A, LSM4, RNPS1, RAD18, ASB1, CDH2, OR51B5, MROH1, SH3TC2, TTLL5, CKAP5, H4C2, TIRAP, CLMN, YWHAH, CLTB, AP1M2, MTFR2, CDKN2D, PINX1, TEAD4, IPO7, NKX3-1, CCDC82, RBM24, ALCAM, VGLL3, DENND1A, DHFR, TNFRSF11A, TROAP, ZNF45, LCORL, CPED1, C8orf34, H2AC13, ANKRD33B, TMEM106C, BLM, ANKRD13A, CSE1L, ZNF367, BUB1B, SGMS2, KRT33B, RMI1, GPRC5A, ARPP19, HOGA1, CDK1, MED30, LIN9, GINS3, E2F3, NF2, KLHL23, HS3ST5, RTKN2, ZNF677, BCL2L1, VKORC1L1, BRCA1, H4C9, GLYATL1, IGFLR1, OXTR, EYA3, HYI, AXL, ASXL1, LYPD1, CAV2, IKBIP, RHOB, GGTA1, TM4SF1, BST1, PPIH, TTPAL, DMD, MCMBP, ZNF699, FLNC, CNN1, ALYREF, BUB1, XTBD1, SLC5A10, RPS6KA2, SIGLEC16, ZNF519, PAN3, SAMD4A, PTGS2, ZNF90, MCM10, NASP, CFAP20, VRK1, GRIA4, H2AC4, TRMT9B, UBA2, BOK, OR1D5, HBEGF, AURKA, TRIM14, CENPL, STIL, CTDSPL2, SHLD1, ZNF107, H2AC6, CENPQ, TIAM2, ANKRD36B, CEP152, FOXC2, AMOTL2, FAM180A, SPRY4, CEP72, TMEM120B, H4C1, NOL10, LAMC2, GPATCH2L, SCLY, MIS18A, RP2, RGS7, CCDC150, ARL4A, PLLP, KNTC1, RAD23B, SFMBT1, RELL1, NRAS, LRRFIP2, CCDC137, ZMYM1, CENPA, KRAS, CTNND2, CCM2, ERI2, GLI2, TOMM5, ADAMTS6, ADISSP, CCNB3, EXOSC8, NOX4, TUBA1C, ERCC6L, RAD51D, ARL6IP1, OBI1, PARPBP, STAG3, C17orf107, PPP1CC, KRTAP1-5, NLE1, CDCA3, DDX39A, NT5E, FKBP5, HRAS, CLDN12, EIF4E, H2AC12, KRT80, FANCD2, ZNF678, L2HGDH, DCP2, HAUS8, LIPE, NEIL3, NUDT1, SPTLC1, MAP3K7CL, PRPS1L1, C8orf88, H3C4, ADAMTSL1, BCCIP, DST, CDC7, PRIM1, SASS6, POLA1, HPS5, CPAP, HROB, PLP2, IFNAR2, TNFRSF11B, TOE1, SVIP, TMPO, AMD1, RACGAP1, SNRPA1, KRT17, PA2G4, SHMT1, TUBA1A, STAMBPL1, GART, GABPB1, MCM5, VIT, UCHL5, HAUS1, ARF3, AP1M1, UBE2T, FJX1, MIS12, RBBP5, FAM161A, GTSE1, VDAC3, BNC1, FANCA, PAX7, TMEM97, TIMELESS, PDCD1LG2, SMIM45, PCLAF, ARHGAP11B, DSP, FAM107B, CDCA7, LSM3, PIMREG, ATRIP, RAB3IP, GDF6, HAT1, PKMYT1, ZBED2, KIT, POLR3K, SCART1, RCAN3, NUP98, SLC16A12, DEPDC1, KIF18A, MTHFD2, HACD2, CDKN3, CKS1B, NRG1, GPN3, PAWR, HPS4, RAB32, TRIM59, RHPN2, POFUT1, PVR, ENC1, TMEM47, CDR2, RIMS1, PTPRB, LYAR, GINS4, ERBB3, MCM3, ING3, RBM14, CALM3, OR4C15, PGAM5, ETV4, ECI2, CENPH, H2BC11, RBMX, C12orf75, CHTF18, PADI1, SPIRE1, LOX, THAP10, AS3MT, DPYD, NUDT21, DEF6, KIF5B, H2AC21, MAPRE1, NPR3, RXRG, FIG4, AP1S3, SNRPD3, CASD1, ZNF681, SKP2, RABIF, SPDL1, DHRS11, SMURF2, STK32B, SMIM13, ADCY2, ACOT7, RFC5, LBR, RPS6KA4, DCTPP1, TENM1, SCYL2, RAB38, PRR11, KATNAL1, TIMM10, DCLRE1C, EME1, POLQ, TLNRD1, GJC1, KRTAP2-2, EPB41L4B, LCE2A, CTNNAL1, STK24, CDT1, CLDN2, FIRRM, SPAG1, CABLES2, CCDC148, MYPN, PPP6C, FNDC3A, JADE1, H2AC20, MPRIP, HMGB1, MAFF, FANCB, EML6, CHEK2, ANKFY1, KCNK6, MRM2, SCARA3, WSB2, ROR1, CCDC134, PRR16, TSEN15, CROT, KRT19, POLD3, PRDM2, ZWINT, CLSPN, RANBP1, ACVR1C, BRI3BP, SLC30A2, METAP2, MCM8, THOC3, KMT2A, H4C15, MAPK8, IQCC, RIBC2, FANCM, KIF24, CYP4A22, SLC25A15, ZNF703, H1-3, H4C13, KPNB1, TRMT10A, E2F7, CHAC2, ISY1-RAB43, HHIP, ILDR2, BUD13, MBOAT1, EIF1AX, HAUS3, C21orf58, KRT18, FANCE, CHAF1A, CENPW, SAE1, TRIM4, SYBU, ADRB2, NRGN, TMSB15A, NAALADL2, CCSAP, MND1, MEOX2, ADGRG6, MSH2, POLD1, POLR1E, SNRPD1, MRTO4, RAD51AP1, ZNF649, H2AX, AFG2A, SPRY3, CNST, MTX3, CKS2, CERS6, SEMA3A, SPECC1L, SMC1A, BOP1, KRTAP2-3, RFWD3, PLCXD2, HIC1, TAS2R60, NIPAL3, FAAP24, EIF5A2, SMCO1, DSN1, BTG3, CMC2, SGO1, GMPPB, SLC25A19, HMMR, GPR160, SPC24, ACTN3, MAGOHB, CCDC14, POLE2, MYBL2, PHOSPHO2-KLHL23, OIP5, RNF138, NEURL1B, MYO7B, RFX8, SLC25A24, ZFPM2, NFIB, RDM1, OR1L3, PBK, FARSB, SIPA1L3, UBR7, MFAP5, RPA3, ENTREP1, XRCC4, NLGN1, CTSC, KIAA1549L, RGS4, PDS5B, LUZP1, CENPO, OTUD6B, BARD1, ANP32E, EVPLL, ERI1, MCF2L, RBM8A, APLN, MAD2L1, UBE2NL, H3C13, CA6, TUBG2, MAP3K5, CALM1, KHSRP, MAD2L2, LRRCC1, BTBD3, TBC1D31, DBT, CAV1, KPRP, INCENP, LHX2, LETM2, C2orf69, GFM1, ATAD5, ASF1B, RPA1, AOX1, DPY19L2, CEP57, H1-5, BRCA2, TRDMT1, HIPK1, PFKL, EPB41L2, DHCR24, RAD1, ZBTB18, HERC4, SGK1, FANCC, ERBIN, RNGTT, RAD54B, ALS2, RECQL4, GPR19, SMC2, POLR3G, SH3RF1, VSIG10, RALGPS2, TUBGCP3, POMZP3, SEC61A2, LIN52, THOP1, MAP6D1, ACER2, SMPD3, CCDC177, NR2C2AP, SAP30, DCK, KRT9, AFAP1, SAAL1, SLC8A1, TRPM2, RHNO1, CCNA2, XRCC3, CBX5, TRAIP, EEIG2, RAD51, TMEM54, NDE1, EZR, CKAP2L, SYNPO, PHLPP1, HPR, DEPDC4, PRC1, SLC25A10, PIM1, CXCL12, DIAPH3, MNS1, STMN1, OR6F1, IL1RAP, DDX11, PLXNA2, KIF23, KIF20A, KRTAP19-5, TOP6BL, CHRNA5, ALG10, RPL28, CDK2, KRTAP20-1, LMO7, TICRR, MELK, RGS12, KCTD9, OR6K2, VPS53, VSTM1, THBS1, CDC6, ANKRD39, PLS1, DAZAP1, BORA, SNAPC1, NREP, TMEM106A, NCAPD3, DEPDC7, PCBD2, HBS1L, TMEM201, SDR42E1, HAUS5, PAQR3, KCTD19, SLC2A3, DZIP1L, H3C11, MACF1, PNRC2, AIDA, TSLIG3B, ORC6, RAVER1, KCTD20, PRPF4, TAF5, SKA2, DMC1, SLC25A40, CEP89, PTAR1, TUBD1, PSMD9, CDAN1, CTPS1, CENPN, EBF2, HNRNPA1, LNX1, UBAP2, ITPK1, H3C8, GNPNAT1, CTDSPL, CEP170, PTBP1, AREG, MYO1A, MISP, SUPT16H, TIMM21, ANKRD1, CCNF, SPRTN, S1PR1, CCBE1, RAP2A, PM20D2, ZSCAN5A, TRABD2A, CDCA8, SMS, CCN1, TENT4B, ZNF114, ZNF814, SLCO1A2, FANCG, DAW1, SLC29A1, GINS2, E2F8, CCDC15, SMIM8, NUP93, PPM1F, TMEM81, CENPM, TUFT1, NCAPH2, MTMR12, GAS2L3, CEACAM1, CALM2, HNRNPA1L2, UNC119B, SYNE3, SLMAP, TGFB2, PTPRG, NLRP10, OR10H4, FGF22, EPM2AIP1, TFAM, ARL13B, GRAMD1C, PTCD2, CEP97, TGM2, TMSB15B, GLTP, DUSP14, TUBB2A, PIGA, FIGNL1, TSC22D2, CFAP46, SIMC1, FOXM1, PCNA, MACIR, IFT25, KMT5B, APOBEC3B, UBE2D3, ASPM, PTBP3, H3C10, DONSON, CDCA5, CCDC77, KLHL15, H2BC26, ARHGAP21, ARL6IP6, RASSF1, TCOF1, RUNX1, CLIC4, DBNDD2, TMA16, SYNE2, MORN3, SEPHS1, CENPK, ING1, CORO1C, MLX, RRM2, TYMS, RMI2, PLAGL2, KRTAP1-1, DIAPH1, RALGPS1, TFDP1, CEP55, PGGT1B, GNG4, ZNF93, YEATS4, HMGB3, LSM5, NCAPG2, NUP43, SLC4A8, IGFBP1, POLA2, MAGEA2B, PROSER1, DIP2A, FAM169A, MATN1, PLK2, HAUS2, TEDC2, PKIA, RUFY4, PDE1C, SCN9A, BCL7C, HNRNPD, C4orf46, ARPC5L, MRPL3, RUMY4, TSPAN13, MOK, PRKACB, FBXO5, FLOT2, PTX3, NETO2, KNSTRN, SET, ITGB1BP1, RAPGEF6, CDCA2, MGAM, DYNC2I1, CACYBP, RNASEH2A, FABP5, NECTIN1, ZAR1L, WDR76, DNMT1, SHCBP1, DPY19L3, CAVIN2, REEP4, SH2D4A, CCN2, RAD54L, PPP2R5C, TP53RK, ELAVL1, NEK2, KIF14, WDR62, CORO2A, PHF20L1, CHRNB3, H4C12, FGF5, PPIP5K2, NEDD9, PKN3, KNL1, C18orf54, PCGF5, CAMSAP1, PAK1, MICAL3, SNRPE, RFC3, NTMT1, POLE3, ERGIC1, MFAP3L, E2F1, PPM1G, MASTL, TPM1, IMPG2, NSD2, DHFR2, EPG5, BRME1, CENPI, TPRKB, KMT5A, ITGA6, SOCS7, CNRIP1, CMKLR2, RAI2, NOG, ADARB1, KANSL2, TTC28, HS1BP3, LSM11, OR4Q3, ARHGEF10, TPX2, KDM4D, LY6G5B, LYRM7, ZNF530, GPR180, ARMC1, NUP50, CDCA4, PARP2, ECT2, RUVBL1, PIF1, RAD21, OGG1, COL27A1, EIF4EBP1, ZNF665, EXOSC2, MZT1, RBL1, DSCC1, FOXE1, SGO2, ARHGAP18, SLC44A2, GLO1, PPTC7, C5orf34, CCDC80, RAD51C, DPH6, FERMT2, GSG1, EMG1, NEK7, GPATCH4, GAS2L2, BCL2L12, DYNC2I2, POLE, PHF19, CNOT9, IL12A, AUNIP, NPAP1, PLXNA4, CBX1, SUGP1, RHBDL2, KIF2C, PAFAH1B3, RPA2, NTN4, DNA2, H3C2, LRRC71, SLF1, HSPA14, BDNF, PRDX4, CEP128, RFC2, LIMS2, SKA1, ADAM19, ZNF730, CKAP2, C9orf40, H2AC14, KCNU1, ZNF700, C5, TM4SF4, PHF7, MYBL1, TOP2A, GPSM2, HES4, INPP4A, OGFRL1, FBXL5, SPIN4, CKLF, ST6GALNAC5, MAB21L3, CEP43, POLH, STYK1, CIT, NT5DC3, RANGAP1, NUP85, TADA2B, H2AC16, PPP1R36, ZFP62, RBMS3, ADCK2, PLCE1, PAQR4, ABHD11, BATF3, PRR3, AK2, MPP7, SLF2, ACAT2, SETD3, H3C15, ATL3, CCDC85A, CDK8, KRT83, MYLK2, TAGLN3, LAG3, FBXO48, TTK, ODF2, NADK, MPHOSPH9, MCM7, PEAR1, FST, CEP76, CTPS2, HMGB2, EZHIP, RPL39L, FOSL1, HELLS, DCAF15, CCDC85C, NEMP2, EFNB2, YIF1B, MLF1, ICMT, USP11, LOC389831, NUF2, CSRP2, MCM2, VOPP1, SERBP1, DBF4, CD83, POU4F1, LIN54, SLC4A4, TLCD4, HMGA2, FAM110A, TEDC1, G2E3, PROSER2, MXD3, STARD13, CTAGE1, PCDHGC4, LAD1, HIRIP3, VAPB, H4C11, COMMD2, PSIP1, AKAP19, AURKB, CEP135, FBXW2, RUMY1, JCAD, GNB4, BARHL1, NUP58, E2F2, SUV39H1, FBRSL1, SSR3, LMNB2, IQGAP3, PRTFDC1, NCEH1, UMPS, ZNF430, UCP2, BUB3, ARSJ, PLCXD1, EID2B, CHST10, PRKAA2, ZNF273, SMTN, CDKN2C, PDRG1, KLF6, ARID1B, DIS3L, TIPIN, NUP88, CHAF1B, TCP11L1, ASB12, PRICKLE1, F2RL2, HASPIN, LRATD1, NUSAP1, CNTROB, PDXP, H4C7, ROBO2, FAXC, CDH4, CDKL1, GMPS, ZIK1, PFAS, MAGI1, BIRC5, ANKRD7, ST6GALNAC2, HNRNPAB, TNRC6C, SKA3, VLDLR, CDK15, WWC1, DENND2A, CCDC34, TCF19, GEN1, TRIM24, CENPE, NUP35, CTNNBIP1, CHD2, PLCL2, DNAJC9, PODXL, HCFC1, H2AC17, NCAPG, ALDH4A1, KIF15, ARPIN, KANK1, NRM, SCAF11, ABHD16B, CENPP, SNX24, ZGRF1, CHML, TRPC4, USP1, CCNE2, UHMK1, DTYMK, NEDD1, MKI67, CNEP1R1, KIF4A, FOXRED1, PLEK2, BMAL2, CDCA7L, CGN, ATAD3C, MCM6, STAC, CEP192, PDPK1, GRAP, ARHGAP19, CYCS, RAX, SERAC1, PLK4, TACC3, ANKRD30B, CNTNAP3, QKI, NUP188, SPC25, DHDDS, FAM167A, RCCD1, NXT1, ZNF473, FN3KRP, PPP5C, SMC4, H2AZ2, NUDT15, TRAF2, EEF1AKMT2, RAB3B, CBX2, DUSP1, PABPC4, ARHGAP33, CRK, SLC6A2, CDC25A, CEP85L, SUV39H2, WRAP53, SAC3D1, FBXO43, TRMT5, MIS18BP1, ZNF492, FTCDNL1, DCLRE1A, GPD2, HMGN2, H2AZ1, SERTAD2, LRRC75A, TUBB8, ARHGAP29, IDH2, H4C5, PBX4, MTHFD1L, CENPF, DR1, NRF1, TMOD3, FAM24B, SLBP, DKK2, RALGAPA1, KLF5, PARP1, KRT14, GIT2, KIRREL3, BEND7, GEMIN2, NDC80, TK1, UBALD2, CDC23, TIMM8A, SLC7A4, USP10, NUCKS1, RSKR, SLC1A4, SYTL4, ITGB3BP, CCP110, BRIX1, MTBP, HPRT1, WDR89, MCM4, EXOSC9, NUDCD1, PARD6A, BOLA3, NXN, PARD3, KMT2C, PEA15, MYEF2, HAPLN1, TLL1, MYB, SETD9, NUP107, GAPVD1, TRIP13, PTTG1, PSMC3IP, FERD3L, OSBPL5, WDR4, WDHD1, EXOC6, EDN1, COQ2, ZNF684, HEATR1, CEP44, SCLT1, S1PR3, UBE2S, NCAPD2, CHRD, ABL2, CNTNAP3B, MDC1, AKAP12, DQX1, ARID4B, CCNB2, GRK6, H4C4, CHIC2, LRR1, HYLS1, ZNF695, FIGN, WEE1, UTRN, KIFC1, FEN1, DCLRE1B, FARP1, TUBB4B, MICALL1, DTL, MB21D2, KIF16B, H3C7, KLF2, FHL2, CENPT, CASZ1, TTC24, OR2A25, PSRC1, PLCG2, LCE2D, ALMS1, GMNN, EVA1A, ANP32B, MMS22L, LIG1, PKP4, RGMB, ARHGAP11A, UGCG, TUBG1, ALG10B, ZNF100, LMNB1, RFLNA, MT1M, KIR2DL5A, EPHA2, TLE4, SERINC2, DLG2, WNT5B, MYCBP, SNRNP70, AFP, H2AC15, DDI2, RTTN, GRPR, ATPAF1, SEH1L, INIP, ZNF83, TOX, SETD1B, PRIM2, UBE2C, CCND3, ADIRF, RNF152, H4C6, PDLIM1, NUP155, DIDO1, GGCT, ZNF738, NEMP1, SANBR, FAM111A, PTTG2, FAR1, GPR37, CDC45, UBASH3B, COBLL1, DDX31, CRIM1, GINS1, RFLNB, MYO19, EZH2, CHEK1, ATL2, PLAT, SOX3, UHRF1, C1orf159, LCLAT1, NMT2, ORC1, CCNB1, KRTAP23-1, STIM2, UBE2J2, CENPU, KRT34, BMP2K, NUAK2, HAUS6, MRPL38, LRTOMT, ARHGEF2, H1-4, SPATA33, CIP2A, PTPRF, OR3A3, MTFR1, DKK1, NTF3, PANK4, KLHL7, PTPRQ, FERRY3, KIF20B, LY6K, GEMIN4, SYNE1, TAF5L, CEP78, SACK1D, CDV3, NSD3, MRE11, HSPA2, HS3ST3B1, TCHP, RECK, AJUBA, OXR1, HDAC8, SIX2, TMEM237, ZNF551, IFRD2, TEX30, ANKRD30BL, ANLN, NAA50, KPNA2, WNK4, PRKAG2, TMEM178B, KIF11, FGF1, TOMM40, DPF3, TDP1, SERPINE1, SH3BP1, UBIAD1, CCDC144A, CEP57L1, LYPD6, ADAMTS1, CCDC138, POLR1G, ABHD5, PRDM8, EHD1, NOL4L, ATP23, JPT1, SPAG5, ESPL1, PRXL2B, CEP85, BIK, SLC7A1, TTF2, OR2M2, ELMO3, RAB3D, RASSF7, HPSE, GEMIN6, CFAP45, PBX3, LNPK, UAP1, TOPBP1, PBDC1, DDAH1, CLN6, RCC1, PRPS2, AMIGO2, DBF4B, PABIR2, KHK, BRIP1, AHCTF1, C1orf21, C1QTNF2, IMPDH2, TWIST2, KRTAP4-8, NUP62, GPATCH1, CCDC190, TUBA1B, DENND5B, PRKAR1B, SCD5, NCBP1, H4C8, ARHGEF7, TMEM71, EXOSC7, TMEM87A, PXMP4, MBD1, UCK2, RBBP8, RFC4, PSMB11, SCAI, ATMIN, ATP6V0A4, GSTCD, GRHL1, FUBP1, ESM1, KIF22, PRADC1, PXN, BCL2, HNRNPH3, FAM111B, TONSL, DEPDC1B
Column: 6913594.f7.xlsx-ALL_Entities_CC_vs_CNT_down-GeneSymbol
Caption: Table S6: whole genome microarray mRNA data showing gene entities for CYD versus CNT DOWN 2523 genes  Click here for additional data file

Genes (1263): PCNX1, SPINK1, CBS, KLHL24, FGD6, ERCC4, PIN4, PARP4, PLXND1, PLXNA2, CCM2, TARDBP, CC2D2A, MMRN2, CDKL5, POGLUT2, BPGM, RNF144B, DACT3, CHD2, BHLHE40, KIF21A, C17orf67, ANGPTL2, PODNL1, JUP, TMEM178B, UBR3, SMURF1, ARHGEF10L, HAUS7, GDPD1, MTMR3, SMARCA2, COL8A2, SLC25A25, RAMP1, ALS2CL, KRIT1, OR51I2, PIGL, TSPYL2, DYRK3, LOXL4, ARRDC4, PEX13, RCAN1, TLK2, ZNF429, SERF1A, SAMTOR, COL4A1, ICMT, RAP1B, COL28A1, RAB33B, NKD1, TK2, TCL1B, GPALPP1, USP28, ZNF638, DCLK2, ZNF577, COL4A4, C18orf32, LRRIQ3, ANXA7, MEF2D, ZNF727, NBPF11, VLDLR, FZD7, KIAA1958, MDH1B, FKBP1B, CLIP4, PPFIBP2, PADI1, ATP2A2, PKP4, POLR1B, IVNS1ABP, TMEM259, TNFRSF11B, ULBP1, WNT11, GRIA4, RBM48, SKA2, LUM, KCNK5, SEC63, OR4A15, SLCO1B1, CHRNB1, CNGA3, SKP2, LRP2, PANK3, MAP1LC3BP1, DHFR2, PAPPA2, KDM7A, IL32, UGGT2, UGT1A6, ZC3H6, ALPK2, PGF, FMNL1, RAB4A, DYRK1A, HIGD1A, SYNGR3, RAB3IP, FRG2C, KRTAP12-2, ZNF260, GRM4, ZNF850, NDNF, ZNF587B, AFTPH, KCNS3, ANKRD36, MYBPC3, USP47, DNAJC25, GLI1, LDB3, BEND7, POLM, DIDO1, RAB15, KLK1, TLE1, PDCD6IP, ADAM19, LRIF1, SCN9A, KRT86, PODXL, ODR4, BCL2A1, ITPR2, TBCD, ARVCF, SEC24B, GDAP1L1, ADAMTS14, NPHP4, CENPF, INAVA, DSEL, BAIAP2L1, MDM2, TRPS1, COX5A, RGS5, PELI2, CARD16, POLR3C, ARHGEF10, LCE3D, RNF2, HNRNPCL1, HPR, ADH5, GPRASP2, RABEPK, EIF2S2, ARL4A, PTPN4, IMPACT, HERPUD1, SETD3, ZNF675, TRIM6, HAPLN1, KRTAP6-1, NPIPA5, ZNF479, PLGLB1, ZNF33A, SECISBP2L, KCNMB4, DYNC2LI1, GOLGA6A, LARGE1, DNAJB4, SAA2, GUCA2B, DNAH17, SAMD4A, MBNL2, PIWIL4, TRAPPC10, EIF1B, TFAP2C, FRS3, IFRD1, CDYL2, DPYSL3, PRKRIP1, LRRC17, DEPDC7, COL10A1, EDN1, TCIM, KIF3C, PHF5A, PTGS1, RAB3GAP1, CDH15, ZNF714, KPNA5, MTMR6, GOLIM4, DYNLT2B, TERF1, SSX1, TRIM10, MXD4, LOX, FIGNL2, ATG4C, CD70, COL4A2, BMPR2, LMBR1, LEMD3, STX7, ASB16, CRYBG3, PLAAT5, TLCD4, XYLT1, B3GALT2, CCDC85C, CCZ1, ACBD3, COL6A3, AQP1, CEACAM20, TMC7, MYO3A, DHRSX, CCDC68, DDIT4, TWSG1, COL5A2, RPL17, CTAGE1, CYP51A1, ERMN, HES1, HSPB3, DACT1, FAM8A1, ATP6V1H, GPX7, SRP19, THUMPD1, NF1, PDIA5, IL20RB, GOLGA7, DEPDC1, AMIGO2, SKIL, COXFA4L2, GREB1, NRARP, ATP1A2, ATMIN, C1orf56, CHST11, SETD5, GDPD5, MFAP2, HIF1AN, ASNS, HES4, SPOCK1, RUNX1, CCDC74B, POLI, CCDC9, FRG2, OSBPL8, RGS16, ATP2B3, FCHO2, PAIP1, FGFR1OP2, DYNLT3, ALAS2, SRP54, GNAO1, IGFBP3, RAB11FIP1, NPHS2, PPFIBP1, UBE2R2, GALNT10, HIP1, ZNF736, DRAXIN, TRAF3, ARF4, PCMTD1, PREX2, SLC43A2, CENPK, SLCO3A1, LRRFIP1, FZD6, SPARC, FBLIM1, CBX2, CNN1, ZFYVE16, AP3S1, ZNF493, PAX6, TUG1, WTIP, OPN4, TMEM130, P2RY6, DHFR, TNNI2, ATP5MGL, PRR13, SPTY2D1, MTHFD2, SPAG9, IPO8, PTMA, CYLD, BBIP1, KRTAP10-5, NUDT4, MTERF1, CEP126, HDAC9, FPGT, THBS2, PIERCE2, MRPL32, JAM2, SIMC1, LRRC15, SIK1, ANTXR1, CST6, NFU1, MSMO1, MAP3K8, RECK, SNRPC, OR10G4, AKAP8, TUBE1, RBM43, SLC7A5, ZNF528, TCF7L2, MYH2, EVI5, EIF4EBP2, MOB3B, TMEM39A, VEGFA, MAN2A1, KCTD4, EFNB3, PXDN, OPN1MW, ACTR2, TPM3, KMT2C, SNRPD3, CHIC2, PSAT1, MATN3, STK39, ADGRA2, TRIM33, TMEM41B, AMZ2, XG, NECTIN3, ZNF740, MYOM1, PTPRF, DKK3, RHNO1, EMC4, MAP3K20, KRTAP4-1, CALCOCO2, GADD45B, ABRAXAS2, BTN2A1, NLRP10, ADAMTS6, UBXN2B, ABCD4, SEC61G, PTGS2, RASSF2, FGF1, ADAMTS12, CD274, ZNF365, PFKFB2, PDIA6, C17orf58, MED13, TNNT1, NCS1, LCE3A, H3-4, LIMS1, NEIL3, PDE6A, SERTAD4, MSN, PNPT1, CPED1, PABIR3, ZNF28, FGFR1, SUGT1, WAPL, RNF215, FSTL3, LPP, STK33, AKT3, HS3ST3A1, FERMT2, PLAT, TBC1D1, PRAMEF5, SAMD9, EDARADD, CEMIP2, CRY1, GLRX3, CYP27C1, SLAMF8, CDK11A, IRAK1BP1, AGTR1, DTNB, GADD45A, TUT4, NALCN, ZBTB46, OR3A3, SLC2A5, DDX6, CPPED1, TIGD7, ZNF729, SPTLC1, LBH, ACBD5, TNFAIP6, PTP4A2, USP6NL, CCDC125, DDAH1, GDF6, SLC22A2, TMEM129, ARFIP1, ZRANB1, TNFRSF1A, TCP11L2, BMI1, NREP, ELN, APBB2, JAZF1, UCN2, NDFIP1, C17orf100, GPR68, TFAM, POLR2H, IFT74, GPAM, IL18RAP, SYT8, ATF3, NIPAL4, HBP1, UQCRC2, KLRD1, PRKAA1, POFUT1, USP48, MYL12B, SLC30A3, ADTRP, PTEN, LONP2, C11orf97, SLC30A6, BCL7B, JMY, SHPRH, DPY19L1, CLEC12B, BRWD1, CCN2, SMPD3, RSU1, DYSF, BARHL1, FRMD6, MXD1, ZC2HC1A, SMC4, P4HA2, CMKLR2, BCAT1, FPR1, SMC5, MMS19, SAA1, GEMIN2, PSTK, COX19, CFAP20DC, HEY1, CALHM6, RASA4, TFDP3, DENND11, NAA25, SGCA, ANAPC7, LIMS2, CAPZA2, PGAM4, ZNF697, TLK1, HHAT, COL1A1, LFNG, NXPH4, TBC1D31, KRTAP20-1, DNAJC1, FNDC1, MIMS1, CNTLN, GPATCH2L, TAF1D, DNAJC18, CKLF, BTN2A2, SYAP1, INHBB, NID1, TMEM120B, UTY, MICB, MBD4, FILIP1L, NCBP2, MBOAT2, ADAM9, SON, MTF2, WDR89, PPP1R21, GSG1, BOD1, TBC1D19, NXPH3, CSDC2, AP4S1, PRDM5, KLF2, SAP30BP, FAM199X, GRIN3B, TPO, ZNF701, KLHL28, HOXB7, C1orf21, RASSF9, AOC3, ABCG4, HNRNPR, KRTAP19-2, GNG2, ADM2, AMACR, ARHGAP45, GPX3, SLC46A3, TMED10, SLC17A9, FOXS1, KCNG1, HMGN2, PRP4K, NCAPG2, ARHGAP5, NRXN1, DCAF12L2, FOXO1, IFITM10, SERPINA9, KCNT2, ZNF85, SMARCA5, HNRNPLL, KLF11, ENAH, PLEKHA5, TFCP2, HIP1R, ADCY7, CDC14B, EGR2, TCF15, EIF5B, SOCS6, PIM1, ZNF99, TMPRSS2, RC3H2, FGF2, PTHLH, ACTA2, UBAP2L, ABTB3, ZNF676, ZBTB1, MAGI1, UFM1, RAB18, RIT2, BICRA, MNMIP1, RDH11, CCPG1, CHTOP, ALDH2, GARIN5A, HYI, NHEJ1, ZBED1, GABARAPL1, TNFAIP8, MUC15, CCNJ, CPE, PLEKHA1, LPXN, SYNPO, MAP3K2, ANKRD12, ERMARD, EPB42, JARID2, OLFM3, TSPAN14, ALDH7A1, RPL39, GPATCH8, PLEK2, FBXO32, RPGR, ZCRB1, ARHGAP11A, PCSK9, PSMG4, CLIC4, MAPK8, RBMS1, MLLT3, ZNF419, FUBP1, CIDEC, CDC37L1, TSC22D3, NOTCH4, DUT, ANKRD1, FMNL3, GNA13, SETD6, ADAT2, PHLDB2, LRP4, SPRR2F, SLC7A11, CPEB3, ATRNL1, RASEF, PPIL6, CREBBP, KLHL36, CEACAM1, PSIP1, CLEC18B, DEPP1, NDUFA6, GLS, TRERF1, ANAPC1, KPNA1, LTO1, ABLIM2, PMAIP1, GJA1, YWHAZ, SMCHD1, RASA2, KCTD16, ANXA11, FAM53C, TCAF1, FBLN5, RBBP6, FAM151A, ANXA8L1, TRIM39, WBP1L, MRI1, SLC35A3, ITIH3, MAP3K13, LAMC2, HNRNPU, NDFIP2, MRAS, CSNK2A1, PIAS4, SLC2A1, FBN1, LSP1, ZNF732, NEURL1, CAV2, CDH11, REL, RBM24, PRMT7, ZNF737, ZC3H7B, KCTD21, STK38L, FAM185A, OR10G2, CCDC57, CAMK1D, PCDH19, CENPW, PARD6G, TENM4, MS4A7, TTC29, RNF152, CXCL5, KLHL7, GTPBP2, LRATD2, VSTM1, GPR155, POLB, ZNF155, ARPC2, PLEKHA8, BLOC1S4, ZNF319, TMEM45A, PRRX1, SLC22A15, SGCD, SOS2, TSEN15, PDC, ODF2L, CES1, COL7A1, CRIM1, ASAP2, MFAP4, RNF166, NEXN, IER3, OR2M7, STAG2, SLC25A37, SLC25A24, TGFB2, SCYL2, DHRS2, MIOX, TSC1, YPEL3, C12orf75, XPR1, CRLF1, LRRN1, SPOP, INTS2, SLC6A8, C4orf46, RGS9, AMMECR1, TRIM59, IGFL3, KISS1, AKR1C1, RPL26, SH3BGRL2, CDH1, CA9, LRRCC1, C5orf46, PPP4R1, ZNF273, MKX, ZNF90, ST3GAL2, DAGLA, SH3KBP1, NCF2, FAM228B, HIF1A, PALM2AKAP2, PTPRB, SIPA1L3, ZNF354A, RANBP3L, GAN, ELOVL5, EDIL3, LRRC14, SLC38A6, KRTAP10-10, IMPA1, PCK2, KRT34, DMD, KRT16, SLC16A1, PPP1R15B, BCLAF3, PARG, MT1X, TOLLIP, KPRP, PIBF1, MED7, HEATR5A, ADAMTS4, OTOA, RPN2, PDGFRB, TPM1, SELENOI, GTF2H1, FNDC3B, DISC1, NDRG3, VDAC2, DCLRE1B, TRPC6, ZNF738, SPRR2A, CSTA, SLC2A12, ITPRID2, PDGFA, EEF1A1, PALM, NOP56, G0S2, TMEM260, HEATR5B, TRIM7, MYSM1, NACA2, PPIAL4A, SIRPB1, HEATR3, TRIB3, MAMDC2, H2AZ2, IFTAP, SUPT3H, FIBIN, CLDN1, OR10A6, LOC728392, NHLH2, PPP1R3C, HLA-B, TBC1D8B, INPP5A, CLTCL1, NT5E, LIPC, MYO1B, COL5A1, NR1D2, LIPG, HTR2A, CTH, SLC6A9, PRR5L, F11R, CARD9, DUSP11, ALOX5AP, TRIM66, HYCC1, BPNT1, STRA6, STON2, RNF13, SLC45A3, IL11, CFAP69, NRG1, NUAK1, NEDD9, RUFY3, MEI1, SPECC1, SNRPE, ZDHHC21, TLE4, ADAMTS10, CCDC88A, OSCAR, EGR1, ASPN, RFLNB, TAGLN, TRPM2, SDCCAG8, ZNF254, PHC1, TCP11L1, ANP32A, HERC6, DUSP1, ANO4, SLC2A14, DIXDC1, PRRX2, PRDM2, RINT1, ZBTB38, LIG4, HSPA9, CHST6, MAP3K7CL, CCDC144A, RRP15, PEDS1, TUT7, HSPB1, DSP, PELI1, LACTB, VDR, OXTR, SLC30A4, VRK2, MIA2, TRAF7, ARID3A, SERAC1, G2E3, CLASP1, ESM1, CFAP263, RTN4R, IL1A, ARHGEF15, SKP1, DUSP22, PCDHGC4, MTMR2, SERPINB7, RARRES2, POSTN, CDH2, FCRL6, CDKN1B, UBA2, AREG, CBX3, ZNF207, GDNF, AHNAK, NDUFAF8, ASF1A, BAG4, TRUB1, TRIQK, B3GLCT, PROC, ADGRG6, MRPL35, CETN3, DEFB121, INHBA, QKI, TMEM154, CA14, KRT83, USP6, TIPE3, COL3A1, PDE1C, ZNF430, ALDH9A1, CRNKL1, ZNF728, GREM1, ARL14EP, FOXI2, AZI2, SNAI1, NGF, GHSR, MPLKIP, TMEM190, CXCL12, CTPS1, CEP112, WDR55, CD2AP, DNM3, ZBTB16, RBP1, SUFU, TRIM23, HIPK2, ID4, PDLIM3, NUP58, PTPRC, ZNF320, PTK2B, SURF4, PRDM1, SLC12A7, ITGA2, SLC4A3, GLIS2, TMEM267, SKA3, PLPP4, SLC7A7, SYNE3, FRY, SINHCAF, ST13, PGM2L1, MTRF1L, PMEPA1, HR, SLC35B4, PRKACB, SET, MYO15A, RADIL, NPIPB15, GARRE1, SLAMF1, DCSTAMP, CISD2, RNF214, ZNG1E, DORIP1, ANO8, XIAP, FRMD5, KPNB1, KIF5A, HERC3, CDK6, MFAP5, CCNYL1, GTF2IRD1, SIM2, IFFO2, OGA, ANXA2, R3HDM1, COX20, OLR1, UNK, PRSS36, TUFT1, UNC5B, ZNF222, KRT14, STC2, PPIC, TMEM201, BOLA3, MFAP3L, CIB2, COL11A1, CYTH1, PTPRJ, SRRM3, SMG1, PDE11A, ANKRD37, NAA30, ETS1, TSPOAP1, HAUS4, PLCB4, RPS27A, MICAL2, MYBL1, RPS12, EBI3, CAPN10, FAM133B, SRP9, WBP11, TRIM14, CHORDC1, PHACTR2, LHB, CNTNAP5, INHBE, FBXO31, CHAC1, BLZF1, RAB32, DOK7, KIRREL3, PVR, SLC38A1, LANCL3, CHST1, LRRC49, VNN2, LCE1A, EXTL1, NOX4, RBMX, IRX3, ATXN1, NDST1, ZNF442, TMED7-TICAM2, MSC, ZNF197, SLC9A7, DPY19L4, KGD4, KDSR, MYO7B, EIF4E, SH2D1A, UEVLD, PDGFC, COPG2, TRA2B, SPIN1, IRS1, GLCCI1, KCNK6, RALGPS2, CDC50A, DPT, RPS3A, E2F7, NAIP, CEBPZOS, FOSB, ANKRD11, TBX3, LHFPL5, GSN, TNRC6C, ABCE1, FUT1, GPA33, RNF207, RCOR3, DNMT1, STARD13, TRDMT1, ADPRH, WASF3, TMEM217, STXBP5L, FUT4, FAS, MEGF6, LRRD1, GPAT2, SLC19A2, SLCO1B3, CCDC158, KIAA0408, PTPN18, RPL21, GALC, SGPL1, ADAM12, ZNF23, PPIP5K2, SPRR2E, KCNJ6, CLN8, SUPV3L1, ZNF621, BEST1, PAWR, STK17B, SOX13, ERAP1, DDIT3, TMSB4X, MDFI, HHIP, UBTD2, PPIAL4G, SQLE, CAND1, ASPNAT, BRIP1, AMTN, UPF3A, CEBPG, PLCL1, PCDH1, NFE2L3, CALD1, OR1J4, VPS13B, PPP1R3E, KRAS, SPATA17, ZNF469, PRDM6, STAM2, GPNMB
Column: 6913594.f3.xlsx-S_TABLE2_ALL_ENTITIES_TG1_v-GeneSymbol
Caption: Table S2: whole genome microarray mRNA data showing gene ENTITIES for TG1 versus CNT UP 1932 genes  Click here for additional data file

Paper: PMC5832166 (part 1 of 2)
